Gene lists read by software from the paper's tables and supplementary files (Rummagene). Names were converted to human gene symbols, whatever the organism studied; row order is not kept.

Genes (8): ALDOA, HK1, HK2, LDHA, PFKFB3, PFKM, PFKP, PIGQ
Column: ADVS-12-2411980-s001.docx-0-Clone_Name

Paper: PMC12097124
